Paper: PMC13540690
Gene lists read by software from the paper's tables and supplementary files (Rummagene). Names were converted to human gene symbols, whatever the organism studied; row order is not kept.

Column: ijbsv22p7295s1.pdf-906-Unnamed_0
Genes (9): NSUN2 DNMT3B NSUN6 TRDMT1 DNMT1 NSUN4 NSUN7 NSUN5 NSUN3
